Paper: PMC3326569
Source: Rummagene, which extracts columns of genes from supplementary tables. Genes are given as human symbols even where the study used another organism, and not in the table's order.

Column: bcr3073.nxml--Genes
Caption: A recent study with prostate cancer cells and a dox-inducible lentiviral system identified a Runx**2**  Genes Independently Regulated by Runx2 and E2 in MCF7/Rx2dox CellsRIS1SNAI2SGKC20orf114C10orf81MGPCRISPLD2S100A9PLAC8CXCL12
Genes (9): BPIFB1, CRISPLD2, CXCL12, MGP, PLAC8, PLEKHS1, S100A9, SGK1, SNAI2

Column: bcr3073-S2.XLS-Sheet1-Supplemental_Table_2_The_complete_list_of_the_common_genes
Caption: A recent study with prostate cancer cells and a dox-inducible lentiviral system identified a Runx**2**  Additional file 2The complete list of the 'common' genes. The complete list of the 'common' genes, independently regulated by Runx2 and E2 in MCF7/Rx2dox cells are depicted along with respective fold changes and p values  Click here for file
Genes (489): ABCA2, ABHD12, ACAA2, ACAD11, ACHE, ACKR3, ACSS1, ADCY1, ADGRG6, ADIPOR2, ADIRF, ADRA2C, AGR2, AJUBA, AKR1C2, AKR1C3, AKTIP, ALCAM, ALDH1A3, ALDH3B1, AMER2, AMTN, ANK3, ANKRD1, ANKRD13A, ANKRD33, ANKRD50, ANXA3, ANXA9, APP, ARFGEF3, ARHGAP33, ARHGAP4, ARHGEF19, ARNT2, ARRDC1, ARSG, ASAP1, ASAP3, ASCL1, ASCL2, ATP2A3, ATP8B2, AUTS2, B3GALNT1, BAG1, BAK1, BCAR1, BCAS1, BCL2L1, BCL3, BEX4, BIK, BKGD, BLMH, BLVRB, BOP1, BPGM, BPIFB1, BTG1, C11orf52, C1QBP, C1orf115, C1orf54, C5, C9, C9orf152, CA5B, CACNA1H, CALCR, CAPN12, CAPN5, CARD19, CATSPER1, CBLB, CBLN3, CBX2, CCDC125, CCN2, CCN5, CCNA2, CCNB1, CCNB2, CCNYL1, CD44, CD47, CDC25B, CDC42BPA, CDCA7L, CDCA8, CDH3, CDK6, CDKN1A, CDKN3, CDT1, CEMIP, CENPU, CEP55, CERCAM, CFAP206, CHN1, CKLF, CLDN7, CLDN9, CLIP4, CLSTN1, CMSS1, COBLL1, COL7A1, COL9A2, COMMD7, CPM, CREB3L2, CRIP1, CRIP2, CRISPLD2, CROT, CRY2, CSAD, CSGALNACT1, CST6, CSTA, CTIF, CTNND2, CTSH, CUEDC1, CXCL12, CXCR4, CYFIP2, CYP1A1, CYP1B1, CYP2J2, D2HGDH, DAAM1, DAB2, DAGLA, DCPH1, DDX10, DEGS2, DENND11, DEPDC1B, DIO2, DIPK2A, DNAJB1, DOCK11, DOCK8, DOP1B, DPYSL2, DSN1, DUSP5, DYNC2I2, ECHDC2, EDN1, EEIG1, EFNA1, EFNB2, ELF3, ELP2, ENC1, ENO2, ENTPD3, ENTPD5, EPAS1, EPOR, ERBB3, ERC2, ETS2, ETV5, EXOC3, EXT1, FAM110B, FAM111A, FAM20C, FAM216A, FANCI, FBP1, FBXO32, FGF13, FHL1, FHOD1, FJX1, FMNL2, FOXC1, FSTL5, FUCA1, GABARAPL1, GFRA1, GINS2, GLA, GLCCI1, GLDN, GOLT1A, GPC4, GPER1, GPNMB, GPR160, GPRC5C, GRAMD2B, GRM4, GSTK1, GSTM3, GULP1, GUSB, HES6, HEY2, HID1, HIF1A, HILPDA, HMGB2, HMMR, HOXB2, HS3ST3A1, HSPB8, HSPE1, ID1, IFI27, IFI6, IFNGR1, IFT25, IGDCC3, IGFBP3, IGFBP6, IGSF3, IL1R1, INAVA, INSIG1, IRF1, IRX3, ISG20, ITGB4, ITPK1, ITPR1, KCNF1, KCNIP3, KCNJ8, KHNYN, KIAA0513, KIF11, KIF14, KIF15, KIF20A, KIF5B, KLF4, KLHDC2, KLHDC8B, KLHL4, KRT86, L1CAM, LDLRAD4, LIN7A, LMCD1, LMNA, LONRF2, LRATD2, LRBA, LRFN4, LRRC51, LRRFIP2, LUZP1, LYPD1, MAP3K20, MATN3, MB, MBNL2, ME1, MESP1, MGP, MISP, MLLT11, MMD, MOAP1, MREG, MSX1, MTARC2, MTSS1, MUC20, MVB12B, MXD3, MYB, MYC, NCAM2, NCAPG2, NCOA7, NDUFAF2, NELL2, NFE2L3, NIPAL3, NOC3L, NOP16, NOXA1, NPAS2, NPDC1, NPM3, NPNT, NRBP2, NRIP1, NT5DC3, NTN4, NUP188, NUSAP1, OIP5, P2RX4, PACS1, PACSIN1, PACSIN2, PALLD, PARP14, PCP4, PDE5A, PDK3, PDLIM1, PDLIM7, PFKFB3, PGM5, PHGDH, PHLDB1, PHLDB2, PIEZO1, PIMREG, PKP2, PLA2G10, PLAC8, PLEKHA7, PLEKHB1, PLEKHF1, PLEKHH2, PLEKHS1, PLK4, PLOD2, PLPPR2, PMAIP1, PMEPA1, POC1A, PODXL, POLQ, PPARG, PPEF1, PPL, PPT1, PRC1, PREX1, PRICKLE1, PRKCH, PRMT2IP, PROCR, PROSER2, PRPS2, PRRT3, PRSS22, PRSS23, PSCA, PSMB10, PTGER4, PTPN21, PTTG1, PWWP2B, PWWP3B, PXYLP1, RAB25, RAB26, RAB31, RAD51AP1, RALGPS1, RAP1GAP2, RAPGEF6, RASD1, RASEF, RASGRP1, RASGRP3, RASL11B, RAX2, RBL2, REG4, RELL2, RET, RFTN1, RGL1, RGS11, RGS9BP, RHOB, RNF144B, RNF207, RNFT2, RPL36A, RPP40, RRS1, RTN4R, RWDD2A, S100A6, S100A9, S100P, S1PR3, SAP30, SAPCD2, SASH1, SAT1, SCIN, SCNN1A, SCUBE2, SELENBP1, SEMA3C, SERHL2, SERPINA3, SF3B3, SFN, SGCG, SGK1, SGSH, SH3RF2, SH3YL1, SLC22A23, SLC25A13, SLC27A2, SLC29A1, SLC35A1, SLC35C1, SLC39A10, SLC39A6, SLC39A8, SLC44A3, SLC6A14, SLIT1, SLIT2, SNAI2, SOX9, SPIRE2, SPRED1, SRPX, SSH3, ST3GAL1, ST3GAL4, ST8SIA4, STAT2, STK38, STOM, SYNGR3, TAF1B, TARP, TBC1D2, TCEA3, TCF7L1, TEDC1, TGFA, TGFB2, TGFB3, TGFBI, TGFBR2, THBS1, TIFA, TK1, TLE1, TM7SF2, TMC4, TMEM132A, TMEM164, TMEM205, TMEM41A, TMEM45B, TMEM64, TMOD3, TMT1B, TNFRSF11B, TOP2A, TPK1, TPM2, TRIM16, TRIM2, TRIP13, TSC22D3, TSKU, TTK, U2AF1L4, UBE2C, UGT1A6, UNC5A, UPK1A, VIPR2, VPS9D1, VSIG2, VTCN1, WDR12, WLS, WWC3, YPEL3, ZFP36L1, ZFP36L2, ZNF165, ZNF217, ZYX
